Source: Rummagene, which extracts columns of genes from supplementary tables. Genes are given as human symbols even where the study used another organism, and not in the table's order.

Genes (27): ALCAM, AQP1, AQP2, CD14, CD24, CD34, CSPG4, ITGB1, KDR, KRT14, KRT15, KRT16, KRT18, KRT19, KRT7, L1CAM, NPHS1, NR3C2, NT5E, PECAM1, PROM1, PTPRC, SLC12A1, SLC2A1, THY1, TJP1, UMOD
Column: 13578_2021_Article_594.nxml--Surface_markers_in_USCs
Caption: stronger potency to give rise to mesenchymal cell types including adipocytes, osteoblasts, and chondrocytes [5**1**]  The expression of cell surface markers in USCsEmbryonic stem cell markersTRA-1–60SSEA4Epithelial markersβ-cateninOccludinClaudin 1ZO-1KRT7KRT14KRT15KRT16KRT18KRT19CD326Epithelial basal markersRenal epithelial markersL1CAMNR3C2SLC2A1CD24CD29CD34CD73CD90CD105CD133UMODNPHS1AQP1AQP2SLC12A1Mesenchymal stem cells markersCD166STRO-1Fibroblast markersVimentinFibronectinTwist 1SlugPericyte markersNG2PDGF-rβ(CD 140b)Hematopoietic stem cells markersCD14CD31CD45CD309HLA-ABC (MHC-1)HLA-DR (MHC-II)

Paper: PMC8117626
